Source: Rummagene, which extracts columns of genes from supplementary tables. Genes are given as human symbols even where the study used another organism, and not in the table's order.

Genes (1714): A2ML1, AAGAB, ABCA1, ABCB9, ABCC1, ABCC8, ABCC9, ABCD2, ABHD17C, ABHD2, ABHD8, ABI1, ABI3BP, ABLIM1, ABLIM3, ABR, ACACB, ACADSB, ACADVL, ACAP2, ACCS, ACKR3, ACO2, ACOT11, ACOT9, ACP6, ACSBG1, ACSF2, ACSL3, ACSS1, ACSS3, ACTB, ACTN1, ADAM12, ADAM33, ADAMTS12, ADAMTS13, ADAMTS7, ADAMTS9, ADCY2, ADCY3, ADCY8, ADD1, ADD3, ADGRA3, ADGRB3, ADGRG1, ADGRG2, ADGRV1, ADHFE1, ADI1, ADRA1A, AEBP1, AFF1, AGBL1, AGBL4, AGFG2, AGT, AHCTF1, AHCYL1, AHCYL2, AHDC1, AHI1, AHNAK, AIFM3, AIG1, AK3, AK4, AK8, AKAP1, AKAP6, AKT2, ALAD, ALDH1A1, ALDH1A2, ALDH1L1, ALDH2, ALDH6A1, ALDH7A1, ALK, ALPK1, ALPK3, AMOT, AMOTL1, AMZ2, ANGPT1, ANGPTL4, ANK2, ANKDD1A, ANKFN1, ANKRD6, ANKRD9, ANO5, ANO6, ANO8, ANOS1, ANTXR1, ANXA1, ANXA11, ANXA2, AP4M1, APBB3, APC, APC2, APCDD1, APLF, APLNR, APOC1, APOE, APOL2, APPL2, AQP1, AQP4, ARAP2, ARHGAP26, ARHGAP29, ARHGAP39, ARHGAP42, ARHGAP44, ARHGAP5, ARHGAP6, ARHGEF1, ARHGEF10L, ARHGEF12, ARHGEF17, ARHGEF26, ARHGEF3, ARHGEF4, ARHGEF6, ARHGEF7, ARMC2, ARMH1, ARNT2, ARRB1, ARRDC4, ARSJ, ARVCF, ASAP2, ASAP3, ASIC2, ASPH, ASPNAT, ASRGL1, ASTN2, ATF7IP2, ATN1, ATOSA, ATOSB, ATP10D, ATP13A4, ATP13A5, ATP1A2, ATP1B2, ATP2B2, ATP2B4, ATP6V1H, ATP9A, ATXN7L1, AVIL, AXL, B3GALNT2, B3GALT5, B3GLCT, B4GALNT4, B4GALT5, BAALC, BAG3, BAIAP2, BAIAP3, BARX2, BBOF1, BBOX1, BBS2, BBS4, BCAR3, BCAS4, BCAT2, BCKDHB, BCL2, BCL6, BCO1, BDH1, BHLHE40, BHLHE41, BHMT2, BICC1, BICD1, BID, BMP2K, BMP7, BMPR1A, BMPR1B, BOC, BRINP1, BSG, C11orf96, C12orf60, C19orf12, C19orf18, C1R, C1RL, C1S, C1orf198, C1orf21, C1orf54, C2orf72, C3orf70, C4orf50, C8orf34, CA12, CAB39L, CABCOCO1, CABIN1, CABLES1, CACHD1, CACNA1C, CACNA2D3, CACNB1, CACNB2, CADM1, CADPS, CADPS2, CALCB, CALCOCO2, CALN1, CAMK2B, CAMK2G, CAMTA1, CAPN1, CAPN10, CAPN2, CAPN5, CAPS, CAPS2, CARD19, CARMIL1, CASKIN2, CASP3, CASP7, CAST, CASTOR1, CAT, CATSPERE, CATSPERT, CBFA2T2, CBY1, CC2D2B, CCDC122, CCDC125, CCDC159, CCDC170, CCDC171, CCDC191, CCDC24, CCDC30, CCDC6, CCDC80, CCDC85A, CCDC9B, CCN1, CCNYL1, CCS, CD109, CD151, CD38, CD44, CD47, CD81, CD9, CD99, CDC14A, CDC42EP4, CDH20, CDH23, CDH4, CDHR3, CDIP1, CDK17, CDK9, CDR2, CDS1, CDYL2, CEBPB, CECR2, CEP112, CEP126, CEP85L, CEP89, CERS6, CFAP210, CFAP221, CFAP43, CFAP46, CFAP47, CFAP54, CFAP70, CFAP91, CGNL1, CHI3L1, CHI3L2, CHL1, CHN1, CHPT1, CHST1, CHST12, CHST15, CHST6, CHSY1, CIB1, CLCN2, CLCN4, CLDN10, CLDN12, CLEC16A, CLIC4, CLIP1, CLIP4, CLPTM1, CLSTN3, CLU, CLUH, CLYBL, CMC2, CMTM4, CMYA5, CNKSR2, CNN3, CNOT12, CNPY1, CNTFR, CNTN1, CNTNAP1, CNTNAP3, CNTNAP3B, COBL, COBLL1, COL16A1, COL21A1, COL23A1, COL24A1, COL27A1, COL4A1, COL4A2, COL4A5, COL5A3, COLEC12, COLGALT2, COPS7B, COQ8B, CORO2B, COTL1, COX7B, CP, CPE, CPEB2, CPEB4, CPNE5, CPNE8, CPQ, CPT1A, CRACD, CRADD, CRB2, CRELD1, CRELD2, CRIM1, CRISPLD1, CRTC3, CRY2, CRYAB, CRYBG3, CSDC2, CSGALNACT1, CSRNP1, CSRP1, CSRP2, CST3, CSTPP1, CTBP1, CTBP2, CTDSPL, CTH, CTIF, CTNND2, CTTN, CTXND1, CXCL2, CYB5B, CYP27A1, CYP46A1, CYP4V2, CYP7B1, CYRIA, CYSTM1, DAAM1, DAAM2, DAB2IP, DAGLA, DAPK1, DBF4B, DCDC1, DCHS2, DCLK1, DCLK2, DCUN1D1, DCUN1D4, DDAH1, DDB2, DDIT4, DDR1, DDR2, DDX3X, DDX60, DEF8, DENND2B, DEPP1, DGKD, DGKG, DGLUCY, DHRS3, DHX32, DHX58, DIO2, DIPK2A, DISP3, DIXDC1, DKK3, DLC1, DLG2, DLG5, DMGDH, DMPK, DNAAF11, DNAH14, DNAH7, DNAH9, DNAI4, DNAI7, DNAJC1, DNER, DOCK1, DOCK6, DOCK7, DOK5, DPF3, DPP10, DPP7, DPP8, DPY19L3, DPYSL2, DPYSL3, DRC11, DRC4, DST, DTNA, DTNBP1, DTWD2, DTX1, DUSP1, DUSP18, DYNC1I1, DYNC2H1, DYNC2LI1, DYNLL1, DZIP3, ECE1, ECHDC2, EDNRB, EEF2K, EEPD1, EFCAB6, EFEMP1, EFEMP2, EFHC2, EFHD1, EFNA1, EFNA5, EFR3A, EFR3B, EGF, EGLN3, EGR1, EHD1, ELMO2, ELN, ELOVL2, ELP4, EMC3, EMID1, EML3, EML6, EMP1, EMX2, ENDOD1, ENKUR, ENO1, ENOX1, ENTPD2, ENTPD5, ENTREP1, EPAS1, EPB41L1, EPB41L4A, EPHA6, EPHB1, EPHX1, EPHX2, EPM2A, EPOR, EPS15, EPS15L1, EPS8, EPS8L2, ERBB4, ERBIN, ERI2, ESRRA, ESRRG, ETFA, ETFDH, ETNPPL, EVA1C, EVC, EVC2, EXOSC10, EXOSC7, EYA2, EZR, F3, F5, FADS2, FADS3, FAM107A, FAM131A, FAM162A, FAM167A, FAM168A, FAM171A1, FAM171B, FAM174C, FAM184A, FAM199X, FAM219A, FAM227A, FAM81A, FANK1, FAP, FARP1, FAS, FAT1, FAT3, FBN1, FBXL7, FBXO17, FBXO2, FBXO31, FER, FERMT2, FEZ1, FGD4, FGD6, FGF1, FGF2, FGFR1, FGFR2, FGFR3, FGGY, FHDC1, FHIP1B, FHIT, FHL1, FIGN, FKBP10, FKBP9, FLNA, FLYWCH1, FMN2, FMNL2, FN1, FNBP1, FNBP1L, FNDC3B, FOCAD, FOS, FOSB, FOXG1, FOXO1, FRMD5, FRMD6, FRMPD2, FSIP1, FSTL1, FSTL3, FSTL5, FUT9, FXYD1, FYB2, FYN, FZD3, FZD6, GABBR1, GABBR2, GABRA2, GABRB1, GABRG1, GADD45A, GADD45B, GADD45G, GALNT15, GALNT16, GALNT18, GAN, GAPDH, GAREM1, GARIN1A, GAS2L1, GASK1B, GATD1, GBP1, GCFC2, GCLM, GEM, GEMIN8, GFAP, GGT5, GINS3, GIPC1, GJA1, GLI2, GLI3, GLIS3, GLUD1, GLUL, GMNN, GMPR, GNA12, GNA14, GNAO1, GNG12, GNPTAB, GOLGA8B, GOLGA8N, GOLGB1, GON4L, GORASP1, GPAM, GPC1, GPC4, GPC5, GPC6, GPI, GPM6A, GPM6B, GPR107, GPR161, GPR75-ASB3, GPRC5B, GPRC5C, GPS1, GPT2, GPX4, GRAMD1C, GRAMD2A, GRAMD2B, GREB1, GRIN2C, GRINA, GRM3, GRTP1, GSAP, GSN, GTPBP3, GUCY1A1, GUCY1B1, GXYLT2, GYG1, GYG2, GYS1, H6PD, HABP4, HACD3, HAP1, HAPLN3, HDAC1, HDAC7, HDDC2, HDHD3, HEATR4, HEATR5A, HEPACAM, HEPH, HEPN1, HES1, HES4, HES5, HEY2, HEYL, HHAT, HHIPL1, HIBCH, HIF1A, HIF3A, HILPDA, HIVEP2, HK1, HKDC1, HMBOX1, HMGCLL1, HOMER2, HOPX, HPCAL1, HPS1, HPS5, HPSE2, HRH1, HS3ST3A1, HS6ST1, HSD17B14, HSDL2, HSF4, HSPA12A, HSPB1, HSPB8, HTRA1, HVCN1, HYDIN, ICA1L, ID1, ID3, ID4, IDH2, IDH3A, IER5L, IFFO2, IFITM3, IFT27, IFT38, IFT43, IFT57, IGDCC4, IGFBP7, IGFN1, IKZF2, IL17RB, IL17RC, IL1R1, IL33, ILK, IMPA1, IMPA2, INPP1, INPP4B, INPPL1, INTS3, INTS6, INTU, INVS, IQCE, IQCH, IQCJ-SCHIP1, IQCK, IQGAP1, IQSEC1, IQUB, IRAG1, IRF2, IRS2, ITGA3, ITGA6, ITGA7, ITGB4, ITGB5, ITM2C, ITPK1, ITPKB, ITPKC, ITPR2, ITSN1, IZUMO4, JAKMIP1, JAKMIP3, JAM2, JARID2, JHY, JPH2, JUN, JUNB, JUND, KALRN, KANK1, KANTR, KATNAL2, KBTBD11, KBTBD12, KCNE4, KCNJ3, KCNMA1, KCNN3, KCTD15, KCTD16, KCTD3, KCTD6, KDM3A, KIAA0319, KIAA0825, KIAA0930, KIAA1217, KIAA1614, KIAA1671, KIF16B, KIF1A, KIF1B, KIF21A, KIF24, KIF5C, KIF6, KIF7, KIFC2, KLF2, KLF7, KLF9, KLHDC1, KLHL21, KLHL25, KLHL3, KLKB1, KMT5A, KNDC1, KNOP1, KPNA3, KREMEN1, L3MBTL4, LAMA1, LAMA2, LAMA4, LAMA5, LAMB2, LAMC1, LARP1B, LASP1, LATS2, LCAT, LCN12, LCNL1, LDLR, LEKR1, LENG8, LFNG, LGALS3, LGI1, LGI4, LGR4, LHFPL6, LHX2, LIFR, LIMK2, LIMS1, LIN7A, LITAF, LIX1, LMLN, LMNTD1, LMO2, LMO3, LONRF1, LOXL2, LOXL3, LPIN1, LPIN3, LPP, LRAT, LRFN5, LRIG1, LRMDA, LRP10, LRP4, LRRC27, LRRC3B, LRRC49, LRRC4C, LRRC8A, LSAMP, LTBP1, LYVE1, LZTS2, MACF1, MAGI3, MALRD1, MAMDC4, MAN1A1, MAN1B1, MAN1C1, MAOA, MAOB, MAP1B, MAP1LC3A, MAP3K10, MAP3K14, MAP3K20, MAP3K5, MAP4, MAP7, MAPK10, MAPK11, MAPK12, MAPK4, MAPK8IP3, MAPKAPK2, MAPRE2, MAPRE3, MARK4, MASP1, MAST4, MAT2A, MBD6, MCC, MCL1, MCUB, MDFIC, MDGA1, ME1, MED12L, MED25, MEGF10, MEIS2, METRN, METTL15, METTL24, MFAP3L, MFGE8, MFHAS1, MGAT3, MGAT4C, MGLL, MGMT, MGST1, MICA, MICALL2, MID1, MINK1, MKNK2, MLC1, MLF1, MLLT3, MMD2, MMP28, MOK, MORN1, MOV10, MPC1, MPP2, MRAS, MRI1, MRO, MROH1, MROH8, MRPL41, MSI2, MSL1, MSN, MSRB3, MT1E, MT1M, MT1X, MT2A, MT3, MTCH1, MTCL1, MTERF4, MTHFD2L, MTM1, MTMR1, MTMR3, MTSS2, MTURN, MTUS1, MVP, MXD4, MXI1, MXRA8, MYBPC1, MYH14, MYH9, MYL6, MYLK, MYO10, MYO6, MYO9A, MYOM1, MYOM2, MZF1, NACC2, NADK2, NALF1, NAPA, NAV1, NAV2, NAV3, NBPF19, NBPF26, NCAN, NCKAP1, NCOA1, NDEL1, NDRG2, NDRG4, NDST1, NEBL, NECAB3, NECTIN2, NEIL1, NEK11, NEK6, NELL2, NEO1, NFAT5, NFATC4, NFE2L1, NFIA, NFKBIA, NHERF1, NHS, NHSL1, NHSL2, NIBAN2, NID1, NIM1K, NINL, NKAIN2, NKAIN3, NKAIN4, NMD3, NME3, NME5, NMNAT3, NMU, NNMT, NOD1, NOL3, NPAS2, NPAS3, NPC1, NPEPL1, NPHP1, NPL, NPNT, NR1D2, NR1H3, NR2F1, NR3C2, NRBP2, NRG3, NRP2, NSMF, NT5C2, NTM, NTNG2, NTRK2, NTRK3, NTSR2, NUDT4, NUMB, NUMBL, NUP188, NUP210, NWD1, NXN, OAF, OAT, OAZ2, OBSL1, OGFR, OGFRL1, OLFM2, OPLAH, OPTN, OSBPL11, OSBPL1A, OSBPL5, OSBPL6, OSER1, OSGIN2, OSMR, OTUD7B, P4HA2, PACRG, PADI2, PALLD, PALM, PAM, PAMR1, PAPLN, PAPPA, PAPSS2, PAQR3, PARD3, PARD3B, PARP10, PARVA, PATJ, PAX6, PBXIP1, PC, PCDH7, PCDH9, PCED1B, PCGF5, PCLO, PCSK5, PDE3A, PDE4DIP, PDE7B, PDE8B, PDGFRB, PDK3, PDK4, PDLIM3, PDLIM5, PDLIM7, PDXK, PEBP1, PEBP4, PER1, PER2, PER3, PEX11A, PFKFB2, PFKFB3, PFKL, PFKM, PFKP, PGBD5, PGCKA1, PGD, PGGHG, PGK1, PGM1, PHACTR2, PHC1, PHF11, PHF21B, PHKA1, PHKA2, PHYHD1, PIEZO1, PIGB, PIGZ, PIK3C2A, PILRB, PIM3, PIR, PITPNA, PITPNC1, PITPNM2, PJVK, PKIA, PKIG, PKM, PLA2G4C, PLAAT3, PLAGL1, PLCD1, PLCD3, PLCE1, PLCH1, PLD2, PLD3, PLD5, PLEC, PLEKHA5, PLEKHA7, PLEKHB1, PLEKHG1, PLEKHH3, PLEKHO1, PLIN5, PLOD2, PLPP1, PLPP3, PLPPR2, PLS3, PLSCR1, PLSCR4, PLXNA2, PLXNB1, PLXNB2, PLXND1, PMP22, PMVK, PNKP, PNPLA2, PNPLA7, POC1B, POFUT2, POLR1D, POLR2H, PON2, PON3, PPARA, PPARGC1A, PPFIA1, PPIE, PPM1K, PPM1L, PPP1R16A, PPP1R1C, PPP1R3C, PPP2CB, PPP2R1B, PPP2R2B, PPP2R2C, PPP2R3B, PPP2R5A, PPP4R4, PRDM16, PRDM5, PRDX6, PRELID2, PREX1, PREX2, PRICKLE2, PRKAG2, PRKCA, PRKCQ, PRKD1, PRKG1, PRKN, PRKRIP1, PRPSAP1, PRR16, PRR5, PRRX1, PRSS23, PRXL2A, PSAT1, PSD2, PSMD1, PSMG2, PTCHD1, PTGR1, PTH1R, PTPN13, PTPN14, PTPN20, PTPN9, PTPRF, PTPRM, PTTG1IP, PYGB, PYROXD2, QRICH2, QSOX2, QTRT1, RAB11FIP2, RAB27A, RAB34, RAB6B, RABGAP1, RADIL, RAI14, RALGDS, RAMP1, RANBP3L, RAP1GAP2, RASD1, RASGEF1A, RASL10A, RASL12, RASSF4, RASSF8, RAVER2, RBAK-RBAKDN, RBCK1, RBFOX2, RBMS3, RBPMS, RELL1, REPS1, REV3L, RFNG, RFTN1, RFX2, RFX3, RFX4, RGL1, RGL2, RGL3, RGMA, RGN, RGS11, RGS20, RGS22, RGS6, RGS7, RGS9, RHBDL3, RHOB, RHOBTB2, RHOBTB3, RHOJ, RHPN1, RHPN2, RIC3, RIMKLB, RIPOR2, RIPOR3, RMND5A, RNF144A, RNF182, RNF19A, RNF213, RNF215, RNF217, RNF43, RNLS, ROBO3, ROCK2, ROR1, RORA, RORB, RPS6KA2, RPS6KL1, RSPO4, RUBCNL, RUFY3, RXRA, RYR3, S100A6, SAMD4A, SAMD4B, SAMD9L, SASH1, SAT1, SCARA3, SCML1, SCPEP1, SCRIB, SCRN1, SCUBE2, SDC2, SDC3, SDC4, SDS, SEC14L2, SEC23A, SEC24D, SELENBP1, SELENOW, SEMA3A, SEMA4A, SEMA4B, SEMA6A, SEMA6D, SERGEF, SERPINB6, SERPINI2, SESN3, SESTD1, SETD3, SF3A1, SFXN5, SGIP1, SGK3, SGSM2, SH2B1, SH2B2, SH3BGR, SH3BP2, SH3PXD2A, SH3PXD2B, SHANK2, SHC2, SHFL, SHISA5, SHISA6, SHISA9, SHROOM3, SIGIRR, SIMC1, SIN3B, SIPA1L1, SIRPA, SLC12A4, SLC13A3, SLC14A1, SLC15A2, SLC15A4, SLC18B1, SLC1A2, SLC1A3, SLC1A4, SLC22A15, SLC22A5, SLC25A18, SLC25A25, SLC25A28, SLC25A33, SLC25A43, SLC25A48, SLC27A1, SLC29A2, SLC35D4, SLC35F1, SLC35G2, SLC37A1, SLC38A1, SLC39A11, SLC39A12, SLC39A14, SLC3A2, SLC41A2, SLC43A2, SLC44A3, SLC4A3, SLC4A4, SLC4A8, SLC51B, SLC66A2, SLC6A1, SLC6A11, SLC7A11, SLC7A2, SLC7A6, SLC9A6, SLC9C2, SLCO1C1, SLITRK2, SMAD3, SMAD9, SMARCA1, SMARCA2, SMARCD2, SMG7, SMO, SMOX, SMTN, SNED1, SNORC, SNRPN, SNTA1, SNUPN, SNX10, SNX21, SNX31, SNX7, SNX9, SOCS2, SON, SORBS1, SORBS3, SORCS2, SOX5, SOX9, SPAG1, SPAG16, SPARC, SPARCL1, SPART, SPATA20, SPATA6L, SPATS2L, SPEF2, SPEG, SPIRE1, SPOCK2, SPON1, SPOP, SPPL2B, SPRED2, SPRY2, SPTAN1, SPTBN1, SPTBN4, SQSTM1, SRGAP3, SRPX2, SSBP2, SSPN, SSR3, ST3GAL1, ST8SIA1, STARD3, STAT3, STIM1, STK33, STK38L, STOM, STON2, STOX1, STPG2, STRIP2, STUM, STXBP5, STXBP5L, SULT1A1, SUPT5H, SYCP3, SYNE1, SYNE3, SYNGAP1, SYNM, SYNPO2, SYPL1, SYT14, SYTL4, TAFA1, TAFA5, TANK, TBC1D1, TBC1D10A, TBL1X, TCEA3, TCF7L1, TCF7L2, TEAD1, TEAD3, TECR, TELO2, TENM3, TENM4, TENT5A, TESK2, TET1, TFE3, TGFB2, TGFBR3, THBS2, THBS3, THBS4, THSD7A, TIMP3, TIPARP, TJP1, TKT, TLE3, TLE4, TMC1, TMC6, TMCO4, TMEM132A, TMEM132B, TMEM132E, TMEM150A, TMEM150C, TMEM164, TMEM184B, TMEM220, TMEM232, TMEM254, TMEM38A, TMEM47, TMEM67, TMPRSS5, TMTC1, TNC, TNFRSF1A, TNIK, TNRC6A, TNS2, TOB1, TOB2, TOGARAM2, TOM1L2, TP53BP2, TPCN1, TPD52L1, TPM1, TPM2, TPP1, TPST1, TPST2, TRAF3, TRAF3IP2, TRAK1, TRAPPC12, TRIM2, TRIM47, TRIM66, TRIM8, TRIM9, TRIP4, TRIP6, TRMT9B, TRPC1, TRPM3, TRPS1, TSC2, TSC22D2, TSC22D4, TSHZ2, TSNAXIP1, TSPAN18, TSPAN6, TSPOAP1, TSPYL2, TSSC4, TTC12, TTC23, TTC23L, TTC38, TTC39B, TTC7B, TTC8, TTLL3, TTLL4, TTPA, TTYH1, TTYH2, TUB, TUBB2B, TUBGCP6, TULP3, TVP23A, TXNRD1, TYRO3, UACA, UAP1, UAP1L1, UBA2, UBAP1, UBC, UBR4, UBTD1, UGCG, UGP2, ULK3, ULK4, UNC45A, UNC5C, UNG, UNKL, UPP2, URB1, USH1C, USP2, USP40, USP53, UTRN, UVSSA, VANGL2, VCL, VEGFA, VGLL4, VIM, VPS13A, VSIG10, VSIR, VWA3A, VXN, WARS1, WASF3, WASHC3, WBP2, WBP2NL, WDFY2, WDR1, WDR11, WDR13, WDR17, WDR27, WDR31, WDR49, WDR6, WDR86, WDR91, WFS1, WLS, WNK2, WWC1, WWC3, WWOX, WWTR1, XAF1, YAP1, YBX3, YTHDF1, ZBTB43, ZBTB7C, ZC2HC1A, ZC3H12C, ZDBF2, ZDHHC13, ZDHHC3, ZFAND5, ZFHX3, ZFHX4, ZFP36, ZFP36L1, ZFYVE21, ZFYVE26, ZFYVE28, ZHX3, ZIC1, ZMAT1, ZMAT3, ZMIZ1, ZNF135, ZNF19, ZNF211, ZNF226, ZNF273, ZNF334, ZNF423, ZNF444, ZNF487, ZNF516, ZNF518A, ZNF532, ZNF592, ZNF680, ZNF98, ZNRF3, ZRANB1, ZSCAN5A
Column: mmc3.xlsx-markers_in_paired_data-Unnamed_1

Paper: PMC10694621 (part 3 of 8)
